Paper: PMC4177545
Gene lists read by software from the paper's tables and supplementary files (Rummagene). Names were converted to human gene symbols, whatever the organism studied; row order is not kept.

Column: 2044-5040-3-27-S1.xlsx-GeneListsForPCA-Additional_Table_S1a_Gene_Sets_used_for_PCA_in_Figure_6
Caption: Gene expression analysis was performed using Illumina Mouse Ref-8 Beadchip v**1**  Additional file 1: Table S1Presenting gene sets used for PCA and genes accounting for each principal component in Figure 6  Click here for file
Genes (45): UCHL5, PPP2R5C, MYF6, DLST, CHCHD3, PCM1, TNMD, DHFR, TBCA, COL18A1, AP4S1, GNE, RAB5B, CAPN6, ATP1A2, PTP4A3, MYOM2, FASTK, ZYX, SDHC, MRPL15, KERA, GNPAT, ADAMTS5, CYC1, PGAM2, AIMP2, PYGM, MDH2, MYBPH, GLUL, MAP2K6, TFB2M, PIP5K1A, MRPS28, ARHGAP1, ALG3, BZW2, SKP2, ADIPOR1, NDUFB2, SNRK, BAG2, TNNC2, MYL3

Column: 2044-5040-3-27-S1.xlsx-GeneListsForPCA-Unnamed_1
Genes (29): JARID2, CPSF1, TOX3, ASAP1, PGRMC1, CAD, GPX7, PTBP2, ALK, FBN2, PAFAH1B3, FZD7, CNR1, ZIC1, PGBD5, GALNT2, MAGI1, SPRED2, HOXC6, ABCG1, NRN1, PIPOX, DAPK1, TAGLN3, TRPS1, MFAP2, TULP4, EIF4EBP1, HMGA2

Column: 2044-5040-3-27-S1.xlsx-GeneListsForPCA-Unnamed_2
Genes (81): TEX14, ECHS1, ADRA2A, KCNS3, TM6SF1, ALK, RYR1, OLIG2, IVD, EPM2AIP1, TBCD, PTBP2, PIPOX, LIPG, NUDT11, PGBD5, ENDOG, APLP2, MAGI1, TCEA1, PSEN2, DCX, IDE, GAA, OLFML2A, DST, CNR1, TOX3, PODXL, DDR1, RABGAP1, DLGAP2, ITIH4, ADRA2C, CDC42EP4, PPM1H, MED13L, TRIM8, CLASP2, COL18A1, HERC2, CNN2, RBPJ, POMT1, PPFIA4, RYR3, PAX2, ANK2, QDPR, ENO3, TNK2, PPM1F, DNMBP, MSRB1, LRRFIP2, CELA1, BLCAP, ACYP1, SH3GLB1, SLC24A3, BMP5, PRMT2, FUBP1, RASSF4, JADE1, KCNN3, ABAT, PDZRN3, VWA5A, MAPK14, THUMPD1, JAG2, SCN4A, ARL3, SYN2, GOLGB1, PRDX1, VRK3, TRIM37, GABPB2, GFPT1

Column: 2044-5040-3-27-S1.xlsx-GeneListsForPCA-Unnamed_3
Genes (56): PELI1, VWA5A, NUP93, TCF7L2, ADAM10, MCAM, GATM, CXCR4, CARHSP1, MET, TMEFF1, TNFAIP3, FGFR4, NR2F2, PRKAR2B, NEBL, PPP1R14B, PDGFD, SKP2, CD9, ALK, MOXD1, GADD45A, RWDD3, PLK2, MYOD1, MORC4, FGF9, NTAN1, ACKR3, SOX11, MSTN, POU4F1, BMP5, ANK2, MMD, DCX, OLFML3, COL11A1, ANK1, ITPKB, IGFBP3, ACAT2, PDP1, ZFP36L2, VAV3, ARRB1, OSTF1, AQP3, JUN, TMEM47, ABAT, GPM6B, HDAC5, TCF4, EYA1

Column: 2044-5040-3-27-S1.xlsx-GeneLoadings-PCA-Genes-Additional_Table_S1b_Genes_accounting_for_each_PC_in_Figure_6
Genes (14): EIF4EBP1, MAGI1, FZD7, HOXC6, CNR1, ZIC1, FBN2, PAFAH1B3, ASAP1, NRN1, TOX3, TULP4, PIPOX, MFAP2

Column: 2044-5040-3-27-S1.xlsx-GeneLoadings-PCA-Genes-Unnamed_1
Genes (14): ABCG1, FBN2, ASAP1, GPX7, CAD, CPSF1, PGRMC1, MAGI1, PAFAH1B3, FZD7, MFAP2, ZIC1, HOXC6, EIF4EBP1

Column: 2044-5040-3-27-S1.xlsx-GeneLoadings-PCA-Genes-Unnamed_2
Genes (5): TOX3, HOXC6, NRN1, PIPOX, PAFAH1B3

Column: 2044-5040-3-27-S1.xlsx-GeneLoadings-PCA-Genes-Unnamed_4
Genes (17): AIMP2, ATP1A2, TNNC2, KERA, MYL3, PGAM2, MYOM2, SKP2, COL18A1, TNMD, AP4S1, PYGM, NDUFB2, ZYX, MYF6, MYBPH, ARHGAP1

Column: 2044-5040-3-27-S1.xlsx-GeneLoadings-PCA-Genes-Unnamed_5
Genes (15): MDH2, MRPS28, MYBPH, PGAM2, MYL3, KERA, SKP2, CAPN6, MYOM2, COL18A1, TNNC2, AIMP2, TNMD, ZYX, MYF6

Column: 2044-5040-3-27-S1.xlsx-GeneLoadings-PCA-Genes-Unnamed_6
Genes (14): TNMD, COL18A1, MRPL15, GNE, TNNC2, ATP1A2, BZW2, AP4S1, ZYX, MYOM2, CAPN6, NDUFB2, ADAMTS5, MYL3

Column: 2044-5040-3-27-S1.xlsx-GeneLoadings-PCA-Genes-Unnamed_8
Genes (21): LRRFIP2, ARL3, ECHS1, PIPOX, MSRB1, MAGI1, ABAT, IVD, HERC2, SCN4A, COL18A1, NUDT11, IDE, ENDOG, CELA1, ANK2, PODXL, RYR3, RYR1, ENO3, PDZRN3

Column: 2044-5040-3-27-S1.xlsx-GeneLoadings-PCA-Genes-Unnamed_9
Genes (10): RYR3, COL18A1, NUDT11, TEX14, RYR1, DCX, ENDOG, MSRB1, ARL3, PDZRN3

Column: 2044-5040-3-27-S1.xlsx-GeneLoadings-PCA-Genes-Unnamed_10
Genes (21): RYR3, ABAT, TEX14, NUDT11, ECHS1, TNK2, IVD, CNN2, ENDOG, IDE, COL18A1, PRMT2, TOX3, PDZRN3, PIPOX, BMP5, ANK2, JADE1, JAG2, CNR1, PODXL

Column: 2044-5040-3-27-S1.xlsx-GeneLoadings-PCA-Genes-Unnamed_12
Genes (23): FGFR4, TMEFF1, PDGFD, MYOD1, ANK2, TMEM47, PLK2, GADD45A, DCX, NUP93, SKP2, SOX11, JUN, ABAT, IGFBP3, MET, MOXD1, PPP1R14B, PDP1, VAV3, OLFML3, CARHSP1, CD9

Column: 2044-5040-3-27-S1.xlsx-GeneLoadings-PCA-Genes-Unnamed_13
Genes (15): PLK2, SOX11, TMEFF1, TCF4, ABAT, MET, OLFML3, DCX, NUP93, FGF9, CXCR4, CD9, IGFBP3, MYOD1, VAV3

Column: 2044-5040-3-27-S1.xlsx-GeneLoadings-PCA-Genes-Unnamed_14
Genes (13): ACAT2, IGFBP3, FGF9, OLFML3, SKP2, CD9, GADD45A, JUN, ANK2, SOX11, DCX, OSTF1, PDP1
